Paper: PMC12595789
Source: Rummagene, which extracts columns of genes from supplementary tables. Genes are given as human symbols even where the study used another organism, and not in the table's order.

Column: 12865_2025_771_MOESM1_ESM.xlsx-Supplementary_Table_S2-Cytokine
Genes (9): IL4 CRP IL17A TNF IL2 IL10 IL6 VEGFA CXCL10
